Paper: PMC11968385
Gene lists read by software from the paper's tables and supplementary files (Rummagene). Names were converted to human gene symbols, whatever the organism studied; row order is not kept.

Column: Table1.docx-0-cytokine
Genes (10): IL10 IL13 IL17A IL17F IL2 IL22 IL4 IL5 IL6 IL9

Column: Table2.docx-0-Cytokine
Genes (9): IL10 IL13 IL17A IL17F IL22 IL4 IL5 IL6 IL9
